Paper: PMC7940844
Gene lists read by software from the paper's tables and supplementary files (Rummagene). Names were converted to human gene symbols, whatever the organism studied; row order is not kept.

Column: fimmu-12-590054.nxml--Receptor_or_mechanism_of_action
Caption: Several adjuvants have been tested over the years in the context of AIT ( **Table 1**)  Comparison of adjuvants in the context of AITDepot effect and inflammasome activation through NLRP3.Depot effect, recognition by APC due to specific crystal size.TLR2TLR3TLR5TLR4TLR7/8TLR9
Genes (5): TLR2, TLR3, TLR4, TLR5, TLR9
